Paper: PMC13776470 (part 2 of 2)
Gene lists read by software from the paper's tables and supplementary files (Rummagene). Names were converted to human gene symbols, whatever the organism studied; row order is not kept.

Column: 12888_2026_8369_MOESM1_ESM.xlsx-ST_19_MR-Unnamed_4
Genes (2233): A4GALT, AASDH, ABAT, ABCA1, ABCA13, ABCC1, ABCC3, ABCC4, ABCC5, ABCG1, ABHD17C, ABHD2, ABHD3, ABHD5, ABLIM3, ABTB3, ACADM, ACAP1, ACCS, ACER3, ACKR1, ACOT13, ACOX1, ACP1, ACP3, ACRBP, ACSBG1, ACSL1, ACSL5, ACTA2, ACVR1, ADA2, ADAM23, ADAM28, ADAMTS5, ADARB1, ADARB2, ADCK1, ADCK2, ADCY3, ADCY9, ADGRE1, ADGRE2, ADGRG1, ADHFE1, ADISSP, ADK, ADM, ADORA1, AFAP1, AFAP1L2, AFF3, AFG2B, AGA, AGAP1, AGAP3, AGO2, AGPAT4, AGTRAP, AHNAK, AHR, AHSP, AIM2, AK1, AK3, AKAP10, AKAP19, AKAP7, AKIP1, AKR1B1, AKR1C3, AKR7A2, ALAS2, ALCAM, ALDH1A1, ALDH2, ALDH3B1, ALDH5A1, ALDH9A1, ALDOC, ALKAL2, ALOX12, ALOX5AP, ALPK1, ALPL, ALS2, AMD1, AMDHD1, AMFR, AMPD3, AMT, AMZ2, ANAPC13, ANAPC4, ANG, ANGEL1, ANGPT1, ANK1, ANK3, ANKDD1A, ANKRD28, ANKRD34B, ANKRD55, ANKRD9, ANO6, ANPEP, ANTXR2, ANXA1, ANXA3, ANXA5, ANXA6, AOAH, AP1M2, AP2M1, AP3B1, AP3S2, APBA2, APBB1IP, APCDD1, APH1B, APLP2, APMAP, APOBEC3G, APOL3, APOLTP, APP, AQP10, ARAP2, ARAP3, ARF3, ARFIP1, ARG1, ARHGAP15, ARHGAP19, ARHGAP21, ARHGEF11, ARHGEF19, ARHGEF40, ARHGEF7, ARK2C, ARL11, ARL4A, ARL4C, ARMH1, ARPIN, ARRB1, ARSG, ASAH1, ASAP2, ASCC2, ASCL2, ASF1A, ASGR1, ASGR2, ASNS, ASNSD1, ASPH, ATF6, ATOH8, ATP10D, ATP5MK, ATP6V0A1, ATP6V0B, ATP6V0D1, ATP6V1E2, ATP7B, ATP8B4, ATP9A, ATP9B, AUTS2, AXIN2, AZIN1, B3GAT1, B4GALT3, B4GALT4, B4GALT5, BACH2, BAG3, BAG6, BAMBI, BANK1, BARD1, BATF3, BAZ2B, BBOF1, BBS2, BCAT1, BCL11A, BCL2, BCL2L1, BCL2L13, BEND7, BEST1, BIN1, BLK, BLVRA, BLVRB, BMAL1, BMF, BMP6, BORCS7, BPGM, BPI, BSG, BST1, BTG2, BTLA, BTNL3, C10orf105, C11orf21, C12orf57, C12orf75, C14orf132, C1GALT1, C1QB, C1RL, C1orf115, C1orf162, C1orf198, C1orf87, C3AR1, C5, C7orf25, C9orf72, C9orf78, CA1, CA2, CA4, CABP5, CACNA1I, CACNA2D3, CACNB4, CALCOCO2, CALD1, CALHM6, CALM3, CAMK1, CAMK1D, CAMK2D, CAMKK2, CAMLG, CAMP, CAMSAP2, CAMTA1, CAND2, CAPG, CAPN1, CAPN11, CAPN12, CARD19, CARD8, CARHSP1, CARM1, CASC3, CASP4, CASP5, CASQ1, CATSPERG, CAV2, CAVIN2, CAVIN3, CBLN3, CBS, CCDC167, CCDC24, CCDC50, CCDC88B, CCDC92, CCM2, CCN3, CCNJL, CCR1, CCR2, CCR3, CCR6, CCR7, CCS, CCSER2, CD101, CD14, CD151, CD163, CD1A, CD1B, CD1C, CD1D, CD1E, CD22, CD226, CD244, CD247, CD300A, CD300C, CD300E, CD300LB, CD300LF, CD302, CD320, CD33, CD36, CD37, CD38, CD40, CD44, CD48, CD5, CD52, CD55, CD59, CD6, CD79A, CD79B, CD86, CD8A, CD9, CD93, CDA, CDC14B, CDC25B, CDC42, CDC42BPB, CDC42EP1, CDC42EP2, CDC42EP3, CDCA7, CDCA7L, CDH2, CDH23, CDK19, CDK5R1, CDKN1A, CDKN1C, CDKN2B, CDKN2D, CDO1, CDS2, CEACAM1, CEACAM3, CEACAM6, CEACAM8, CEBPB, CENPK, CEP128, CEP19, CEP192, CEP63, CERS5, CES1, CETP, CFAP161, CFAP410, CFAP45, CFAP95, CFD, CHCHD2, CHI3L1, CHIT1, CHN1, CHN2, CHPT1, CHST13, CHST2, CHSY1, CIB1, CISD1, CITED4, CKAP2, CKAP4, CKB, CLC, CLCN3, CLDN5, CLEC10A, CLEC12A, CLEC12B, CLEC1B, CLEC4A, CLEC4C, CLEC4D, CLEC4E, CLEC4F, CLEC4G, CLEC5A, CLEC7A, CLEC9A, CLHC1, CLIP2, CLU, CLYBL, CMBL, CMPK1, CMTM2, CMTM5, CMTM7, CMTR2, CNN2, CNOT6, CNST, CNTNAP2, COBLL1, COG5, COG6, COL17A1, COL6A1, COL6A2, COL9A2, COL9A3, COLEC12, COLQ, COMMD10, COMMD2, COMT, COPG2, COQ5, COQ8A, CORO2A, CPA3, CPA5, CPD, CPEB4, CPED1, CPNE1, CPNE2, CPNE8, CPPED1, CPQ, CPVL, CR2, CRACDL, CRACR2B, CRAT, CREB5, CREG1, CRELD1, CRELD2, CRIP2, CRISP3, CRISPLD2, CRYZ, CSF1R, CSF2RB, CSF3R, CSGALNACT1, CST3, CST7, CSTB, CSTF2T, CTBS, CTDSPL, CTLA4, CTNNA1, CTNNAL1, CTSA, CTSB, CTSC, CTSE, CTSG, CTSH, CTSK, CTSL, CTSO, CTSS, CTSW, CTTN, CUBN, CUEDC1, CWF19L1, CWF19L2, CX3CR1, CXCL1, CXCL16, CXCL5, CXCL8, CXCR1, CXCR5, CXCR6, CXXC5, CYB561, CYB5R2, CYB5R3, CYBB, CYBRD1, CYFIP2, CYP1B1, CYP26B1, CYP27A1, CYP2S1, CYP4F12, CYP4F22, CYP4F3, CYP4V2, CYSTM1, CYTH4, CYTIP, DAAM1, DAAM2, DAB2, DAPK1, DARS1, DBF4B, DCAF12, DCAKD, DCBLD2, DCLRE1A, DCTN5, DCXR, DDX11, DDX24, DDX55, DDX59, DDX60L, DEF6, DEFA3, DEFA4, DEGS1, DENND1A, DENND2D, DENND3, DENND4B, DGAT2, DGCR8, DGKQ, DGLUCY, DHCR24, DHRS12, DHRS3, DHRS7, DHRS9, DHX32, DICER1, DIP2A, DIS3L, DKK3, DLL1, DMTN, DNAAF11, DNAJA4, DNAJB2, DNAJB5, DNAJB6, DNASE1L3, DNASE2, DNM1, DNM3, DNTTIP1, DOCK10, DOCK2, DOCK4, DOCK5, DOK4, DOP1A, DPCD, DPEP2, DPEP3, DPM2, DPP4, DPY19L1, DPYD, DPYSL2, DPYSL4, DR1, DRAM2, DSC1, DSC2, DSE, DSP, DST, DTD1, DTHD1, DUS2, DUSP16, DUSP18, DUSP22, DUSP3, DUSP5, DUSP6, DUT, DYNC1LI1, DYNC2I1, DYNLT2B, DYSF, E2F2, E2F4, EBF1, ECE1, ECHDC2, ECHDC3, ECSIT, EDAR, EEF1AKMT3, EEF2, EHD3, EIF2AK1, EIF2AK2, EIF3B, EIF4E3, EIF5, ELAC2, ELANE, ELAPOR1, ELAPOR2, ELMO1, ELOF1, ELOVL4, EMILIN2, EML4, EMP1, ENC1, ENDOD1, ENDOG, ENKUR, ENPP3, ENPP4, ENTPD1, EOMES, EPAS1, EPB41L3, EPB42, EPDR1, EPHA1, EPHA4, EPHB1, EPHB4, EPHX2, EPSTI1, ERAP2, ERBB2, ERICH1, ERMP1, ERO1A, ERP27, ESAM, ESPN, ETFA, ETS2, EXOC3, EXT2, EXTL3, F12, F13A1, F2R, F2RL1, F5, FAAH, FADS1, FADS2, FAH, FAM107B, FAM117B, FAM120B, FAM167A, FAM171A1, FAM174A, FAM20C, FAM241A, FAM3B, FAM43A, FAM50B, FAM89A, FAM89B, FAN1, FAR2, FAXDC2, FBLN5, FBLN7, FBN2, FBXL13, FBXO28, FBXO32, FBXO7, FBXO9, FCAR, FCER1A, FCER2, FCGR2B, FCHO1, FCHO2, FCN1, FCRL3, FCRLA, FDFT1, FECH, FES, FGD3, FGD4, FGFBP2, FGL2, FGR, FHIP1B, FHIT, FHL2, FHL3, FIBP, FIS1, FLT1, FLVCR1, FLYWCH1, FMN1, FMNL2, FN3KRP, FNTB, FOLR2, FOLR3, FOXRED1, FPR1, FPR2, FPR3, FRAT1, FRAT2, FRMD3, FRY, FSCN1, FSTL1, FTCDNL1, FURIN, FXYD6, FZD2, FZD6, G3BP2, GABARAPL1, GADD45B, GALM, GAPT, GAS2L1, GAS6, GAS7, GASK1B, GATA2, GATAD2A, GBGT1, GBP1, GBP4, GCAT, GCH1, GCSAML, GDE1, GDPD5, GET1, GFOD2, GFPT1, GFUS, GHITM, GHRL, GIMAP4, GIMAP8, GIT1, GLB1, GLCE, GLDC, GLG1, GLIPR2, GLMP, GLRX5, GLYCTK, GMDS, GMPR, GNA12, GNAQ, GNAS, GNAZ, GNG11, GNG7, GNLY, GNS, GOLGA8B, GOLM1, GOLT1B, GP1BA, GP9, GPAT3, GPBAR1, GPCPD1, GPD1L, GPER1, GPN3, GPR137B, GPR146, GPR162, GPR65, GPRC5C, GPX4, GPX7, GRAMD1A, GRAMD1B, GRAMD1C, GRAP2, GRHPR, GRN, GSAP, GSDMB, GSDMD, GSDME, GSN, GSPT1, GSR, GSTM1, GSTM3, GSTM4, GSTP1, GTF2F2, GTF3A, GUCD1, GUCY1A1, GUCY1B1, GUK1, GYPB, GYPC, GYPE, GZMH, GZMK, H1-0, H1-2, H2AC11, H2BC12, H2BC5, H4C8, HACD1, HACD4, HAGH, HAPLN3, HAUS4, HAVCR2, HBD, HBG1, HBG2, HBM, HBQ1, HBZ, HCAR3, HCLS1, HDAC7, HDC, HDGF, HDGFL3, HEATR6, HECW2, HEG1, HEMGN, HERC5, HERC6, HEXIM2, HEY1, HGD, HHEX, HIBADH, HIBCH, HIF1A, HIP1, HIVEP1, HK1, HK3, HKDC1, HLCS, HMBS, HNMT, HOMER2, HOPX, HOXB2, HP, HPCAL4, HPS1, HPSE, HSD17B11, HSD17B12, HSDL2, HSPA5, HSPBAP1, HTRA1, HYAL3, HYCC2, IER3, IFI16, IFI27, IFI44, IFI44L, IFI6, IFIT1, IFIT1B, IFIT2, IFIT3, IFIT5, IFITM1, IFITM3, IFNAR1, IFNAR2, IFNGR1, IFNGR2, IFRD1, IGF1R, IGFBP2, IGFBP3, IGFBP7, IGHMBP2, IKZF3, IL10RB, IL11RA, IL12RB1, IL15, IL15RA, IL18BP, IL18R1, IL18RAP, IL1B, IL1R2, IL1RAP, IL1RN, IL4R, IL6ST, IMMP2L, IMPA1, IMPA2, INPP4B, INPP5B, INPP5E, INPPL1, INSIG1, INSL3, IPO8, IQCN, IQGAP2, IQSEC3, IRAG1, IRAK3, IREB2, IRF7, IRF8, IRX3, ISCA2, ISCU, ISG15, ISG20, ISL2, ITGA1, ITGA2, ITGA2B, ITGA4, ITGA5, ITGAX, ITGB1BP1, ITGB2, ITGB3, ITGB5, ITGB7, ITIH4, ITLN1, ITM2C, ITPA, ITPK1, ITPR2, ITSN1, IVD, IVNS1ABP, JADE1, JAM3, JARID2, JAZF1, JMJD1C, JUN, JUP, KAT2B, KATNBL1, KBTBD11, KBTBD2, KCNH2, KCNH3, KCNJ15, KCNJ2, KCNK17, KCNK6, KCNMA1, KCNMB1, KCTD10, KCTD12, KDELR2, KHK, KIAA0319, KIAA0319L, KIAA0513, KIAA1671, KIF16B, KIF1B, KIF2A, KIF5C, KL, KLC3, KLF1, KLF11, KLF6, KLHDC4, KLHDC8A, KLHDC8B, KLHL12, KLHL3, KLHL35, KLHL5, KLHL6, KLRB1, KLRC3, KLRF1, KLRG1, KMO, KRAS, KREMEN1, KRT1, KRT23, KRT72, KRT73, KRT86, KYAT3, KYNU, L1TD1, L3MBTL3, LAMB2, LAMP5, LAP3, LARGE1, LAT2, LCLAT1, LCN2, LDAH, LDB2, LDHC, LDHD, LDLR, LDLRAP1, LEF1, LEFTY1, LEPR, LEPROT, LETM2, LGALS1, LGALS2, LGALS3BP, LGALS9B, LGALSL, LGR6, LGSN, LHPP, LIG3, LILRA4, LILRB4, LIMK1, LINGO2, LINS1, LIPA, LIPN, LITAF, LMNA, LOXHD1, LOXL3, LPAR1, LPAR2, LPAR5, LPAR6, LPCAT2, LPIN1, LPIN2, LPL, LRG1, LRIG1, LRMDA, LRP3, LRRC25, LRRC28, LRRC75A, LRRC8B, LRRC8C, LRRFIP1, LRRFIP2, LRRK2, LRWD1, LSS, LTA4H, LTB4R, LTBP2, LTBR, LTF, LXN, LY75, LY86, LY96, LYAR, LYL1, LYPD2, LYSMD4, LYZ, M6PR, MAFB, MAK, MAN2C1, MANEA, MANF, MANSC1, MAP1A, MAP1LC3A, MAP2K3, MAP3K11, MAP3K2, MAP3K20, MAP3K6, MAP3K7CL, MAP4K2, MAP7, MAPK3, MAPRE3, MARCHF2, MARCO, MARK3, MATK, MATN2, MAU2, MAX, MB21D2, MBOAT1, MBP, MCEMP1, MCOLN1, MCOLN2, MCOLN3, MCTP1, MCTP2, MDGA1, MDM2, ME3, MEA1, MEAF6, MED15, MED25, MEF2A, MEF2C, MEI1, MEIS1, MEOX1, MERTK, METTL21A, METTL22, METTL27, MFN2, MFSD1, MFSD6, MGAT4B, MGLL, MGST1, MGST2, MGST3, MICAL1, MICAL2, MICOS10-NBL1, MIMS2, MINAR1, MINDY1, MISP3, MKKS, MKNK2, MKRN1, MLC1, MLF2, MLH3, MLKL, MMD, MME, MMP1, MMP25, MMP8, MMP9, MMRN1, MMUT, MNDA, MON1B, MPIG6B, MPO, MPP7, MPZL1, MPZL2, MRAS, MRE11, MRFAP1L2, MRPL18, MRPL21, MRPS6, MS4A1, MS4A14, MS4A3, MS4A4A, MS4A6A, MS4A7, MSC, MSH3, MSRA, MSRB2, MT1F, MT2A, MTARC1, MTHFS, MTMR11, MTPN, MTRR, MTSS1, MTURN, MTUS1, MUC1, MUC20, MX1, MX2, MXRA7, MYADM, MYBPC3, MYBPH, MYD88, MYL4, MYL9, MYLIP, MYLK, MYO1G, MYOF, MYOM1, MYOM2, N4BP2, NAAA, NAGK, NAGPA, NAMPT, NBN, NCALD, NCAM1, NCEH1, NCF1, NCF4, NCKAP1, NCSTN, NDE1, NDRG2, NDRG3, NDUFA12, NDUFA6, NDUFAF1, NDUFS5, NDUFS8, NEB, NECAB2, NEDD1, NEDD4, NELL2, NENF, NET1, NEXN, NFE2, NFIA, NFIB, NFKB1, NFKBIA, NFKBIZ, NFRKB, NFXL1, NHERF1, NIBAN3, NINJ1, NINJ2, NIPSNAP3A, NKX3-1, NLN, NLRC4, NLRC5, NLRP1, NLRP3, NME4, NME8, NMRAL1, NMRK1, NMT2, NMUR1, NNT, NOD2, NOP10, NOSIP, NPC2, NPHP3, NPIPA1, NPIPB2, NPL, NPRL3, NQO2, NR2F6, NRBP2, NRG1, NRGN, NRP1, NRROS, NSFL1C, NSG1, NSUN2, NSUN3, NSUN4, NT5C2, NT5C3B, NT5DC2, NT5DC3, NT5E, NT5M, NTAN1, NTAQ1, NTPCR, NUAK1, NUB1, NUDT2, NUDT7, NUP43, NVL, OAF, OAS1, OAS2, OAS3, OASL, OCEL1, ODAD4, ODC1, ODF2L, OGFRL1, OLFM1, OLFM4, OLIG1, OLR1, OPRL1, OPTN, OR2W3, OR7D2, ORM1, ORM2, ORMDL3, OSBP2, OSBPL10, OSBPL1A, OSBPL5, OSCAR, OSGIN1, OSGIN2, OTX1, OXER1, OXTR, P2RX1, P2RX4, P2RX7, P2RY11, P2RY12, P2RY13, P2RY14, P3H2, PAAF1, PACSIN1, PADI4, PAFAH1B1, PAK1, PALLD, PAM, PANX1, PANX2, PAPSS1, PAQR6, PAQR7, PAQR8, PARP14, PARP8, PARVB, PARVG, PATJ, PATL2, PAX8, PBX1, PCED1B, PCM1, PCSK5, PCSK6, PCTP, PCYOX1L, PDCD4, PDE5A, PDE8B, PDE9A, PDGFD, PDHB, PDK1, PDLIM1, PDZD8, PDZK1IP1, PEA15, PEAK3, PEAR1, PELI1, PELI2, PELO, PEPD, PER3, PEX6, PF4, PF4V1, PFKFB3, PFKP, PGAP2, PGAP6, PGLYRP1, PGM1, PGM2, PHACTR1, PHACTR2, PHF19, PHF21A, PHGDH, PHKB, PHOSPHO1, PHYH, PI3, PICK1, PID1, PIEZO1, PIGB, PIGN, PIGP, PIK3C2A, PIK3R1, PILRB, PIM1, PIM3, PISD, PITHD1, PITPNM1, PITRM1, PKD2, PKHD1L1, PKIA, PKN1, PLA2G4C, PLAAT4, PLAC9, PLAGL2, PLAUR, PLB1, PLBD1, PLD3, PLEK2, PLEKHA1, PLEKHB1, PLEKHO1, PLIN2, PLIN4, PLOD2, PLPP5, PLTP, PLVAP, PLXDC2, PLXNB2, PMEPA1, PMP22, PNKD, PNPLA2, PODN, POFUT3, POGLUT1, POGLUT3, POLB, POLI, POLL, POLM, POU2AF1, PPBP, PPFIA4, PPFIBP2, PPIE, PPIF, PPIL3, PPIP5K2, PPM1F, PPM1L, PPP1R14A, PPP1R17, PPP1R21, PPP2R5A, PPP2R5B, PPP4R1, PPT1, PPTC7, PRCP, PRDX5, PRDX6, PREX1, PRF1, PRG4, PRICKLE1, PRKAB1, PRKCA, PRKCB, PRKCD, PRKDC, PRMT2, PRMT2IP, PROK2, PROS1, PROSER2, PRR5, PRR5L, PRRG4, PRSS23, PRSS33, PRUNE1, PRUNE2, PRX, PSAT1, PSD3, PSD4, PSMF1, PTCRA, PTGDR, PTGER2, PTGER4, PTGES, PTGS1, PTGS2, PTK2, PTK2B, PTMS, PTP4A3, PTPN12, PTPRE, PTPRM, PTPRN, PTPRN2, PVALB, PVR, PWP1, PXDN, PYCR2, PYGB, PYHIN1, QDPR, QKI, QPCT, RAB11A, RAB11FIP1, RAB11FIP4, RAB20, RAB27B, RAB2B, RAB31, RAB32, RAB34, RAB3IL1, RAB6B, RABEP1, RABGAP1L, RAD23A, RAD51C, RALB, RALBP1, RAP1GAP, RAPGEF2, RASA3, RASGRP3, RASSF2, RASSF4, RAVER2, RBBP8, RBL2, RBM38, RBM43, RBM47, RBM6, RBMS2, RBP7, RBPMS2, RCBTB1, RCHY1, REEP1, RELB, RELL1, REM2, RERE, RESF1, RETN, RETREG2, RETSAT, REX1BD, RFX2, RGCC, RGL1, RGL4, RGMA, RGMB, RGS10, RGS12, RGS18, RHOBTB1, RHOC, RHOQ, RHOU, RIC3, RILPL2, RIN1, RIN2, RIOK3, RIPOR2, RMC1, RMI1, RMI2, RNASE2, RNASE3, RNASE6, RNASEH2B, RNASET2, RNF10, RNF122, RNF141, RNF144A, RNF149, RNF150, RNF166, RNF182, RNF185, RNF187, RNF19B, RNGTT, RNPEP, ROGDI, ROPN1L, RORC, RPA1, RPA2, RPH3A, RPIA, RPL14, RPL22L1, RPL3L, RPLP1, RPS15A, RPS23, RPS6KA2, RPS6KA4, RPS6KA5, RRAGD, RRAS, RRP12, RRP7A, RSAD2, RSPH3, RSU1, RTCA, RTKN2, RTL6, RTN1, RTP5, RUBCNL, RUFY1, RUNDC3A, RXRA, RYR1, S100A10, S100A11, S100A12, S100B, S100P, S1PR3, SACM1L, SAMD12, SAMD14, SAMD9L, SAMSN1, SANBR, SASH1, SAT2, SAXO6, SAYSD1, SCAMP5, SCAP, SCAPER, SCARB2, SCCPDH, SCD, SCGB3A1, SCGB3A2, SCML4, SCN9A, SCP2, SCPEP1, SCRN1, SCRN2, SCYL1, SDC2, SEC14L4, SEC14L5, SEC23B, SECISBP2, SEL1L3, SELENBP1, SELENOM, SELL, SELP, SEMA4A, SEMA4D, SENP7, SEPTIN4, SEPTIN5, SERINC2, SERPINA1, SERPINB1, SERPINE2, SERPINF1, SERPING1, SERTAD2, SESN3, SESTD1, SETBP1, SF3A1, SFMBT1, SFRP2, SFTPD, SFXN4, SGSM1, SH2D1B, SH2D3C, SH3BGRL2, SH3BGRL3, SH3BP1, SH3BP4, SH3BP5L, SH3GLB1, SH3GLB2, SH3PXD2A, SH3YL1, SHARPIN, SHISA4, SHKBP1, SHLD1, SHTN1, SIAH2, SIDT2, SIGLEC10, SIGMAR1, SIN3B, SIPA1L2, SIRAL1, SIRAL2, SIRPA, SIRPB1, SIRPB2, SIRPG, SKAP1, SKAP2, SLAMF1, SLC11A1, SLC14A1, SLC15A4, SLC16A10, SLC16A6, SLC18B1, SLC19A1, SLC1A5, SLC1A7, SLC20A1, SLC22A17, SLC22A4, SLC22A5, SLC24A3, SLC24A4, SLC25A13, SLC25A37, SLC25A39, SLC25A4, SLC26A8, SLC27A1, SLC2A1, SLC2A3, SLC2A5, SLC31A1, SLC31A2, SLC35D3, SLC35E3, SLC35F3, SLC36A1, SLC37A1, SLC37A3, SLC38A11, SLC39A11, SLC39A3, SLC40A1, SLC41A3, SLC43A2, SLC44A2, SLC44A5, SLC45A3, SLC45A4, SLC46A2, SLC48A1, SLC49A4, SLC4A1, SLC5A6, SLC66A2, SLC67A2, SLC68A1, SLC6A12, SLC6A9, SLC71A2, SLC7A1, SLC7A11, SLC7A5, SLC7A6, SLC7A7, SLC8A1, SLC9D1, SLCO3A1, SLFN13, SLK, SLPI, SMAD5, SMAP1, SMAP2, SMARCD3, SMARCE1, SMCO4, SMDT1, SMG5, SMG7, SMIM1, SMIM19, SMIM24, SMIM5, SMOX, SMPDL3A, SMYD3, SNCA, SND1, SNRNP48, SNRPB2, SNTB1, SNX11, SNX25, SNX30, SOAT1, SOCS2, SOFU1, SORCS3, SORT1, SOWAHC, SOX4, SOX8, SP140L, SPAG1, SPARC, SPATA20, SPDYC, SPI1, SPIB, SPINK2, SPINT2, SPIRE1, SPNS1, SPOCD1, SPON2, SPP1, SPRED1, SPRY2, SPRYD4, SPTBN1, SPTLC2, SPX, SQLE, SQSTM1, SRA1, SRD5A3, SRGN, SRP14, SRPK1, SRRD, SSBP2, SSBP3, ST14, ST3GAL1, ST3GAL3, ST3GAL5, ST6GALNAC2, ST6GALNAC4, ST6GALNAC6, ST8SIA1, ST8SIA4, STAB1, STAG3, STAP1, STAT1, STEAP3, STEAP4, STING1, STK10, STK11, STK32B, STK40, STMN3, STOM, STOX1, STX10, STXBP5, STYXL1, SUCLA2, SUCLG2, SULF2, SUMO3, SUN2, SUOX, SUSD1, SUSD3, SUSD6, SVBP, SWAP70, SYCP2L, SYK, SYNE2, SYNGR1, SYNJ2, SYNM, SYTL2, TACC3, TACSTD2, TAF7, TAGLN, TAGLN2, TANGO2, TAPBPL, TARBP1, TBC1D1, TBC1D2, TBC1D22B, TBC1D8, TBCD, TBKBP1, TBXAS1, TC2N, TCF4, TCF7L2, TCL1A, TCN1, TCN2, TDP2, TDRP, TECPR1, TECPR2, TEF, TEK, TENM4, TENT4A, TENT5C, TESC, TESPA1, TFAM, TFF3, TFG, TGFA, TGFB1I1, TGFBI, TGM2, TGM3, THBS1, THBS3, THNSL2, THOC5, TIAM1, TIAM2, TIFAB, TIGIT, TIPARP, TJP2, TKT, TLE4, TLN1, TLR10, TLR4, TLR5, TM4SF1, TMC6, TMC8, TMCC2, TMCC3, TMED5, TMEM106C, TMEM119, TMEM121B, TMEM140, TMEM144, TMEM150A, TMEM154, TMEM158, TMEM170B, TMEM171, TMEM176A, TMEM204, TMEM205, TMEM245, TMEM268, TMEM273, TMEM40, TMEM41B, TMEM43, TMEM45B, TMEM51, TMEM60, TMEM71, TMEM79, TMEM9, TMEM97, TMOD1, TMOD2, TMPRSS9, TMTC1, TMX4, TNFAIP2, TNFAIP3, TNFRSF13B, TNFRSF1A, TNFRSF21, TNFRSF25, TNFRSF8, TNFRSF9, TNFSF13B, TNFSF4, TNIP1, TNNC2, TNNT1, TNPO3, TNS3, TOM1, TOMM34, TOMM40L, TOMM7, TOP6BL, TOX, TP53I3, TP53INP2, TPD52, TPGS2, TPM1, TPM2, TPM4, TPP2, TPPP3, TPSB2, TPST1, TRAF3, TRAF5, TRAK2, TRAPPC12, TRAPPC2B, TRAPPC4, TRAT1, TREM1, TREML1, TREML4, TRERF1, TRIB2, TRIM10, TRIM22, TRIM24, TRIM37, TRIM4, TRIM58, TRIM6, TRIM66, TRIM8, TRIM9, TRIOBP, TRMO, TRPC4AP, TRPM4, TRPM6, TSC22D1, TSGA10, TSHZ2, TSHZ3, TSPAN13, TSPAN18, TSPAN2, TSPAN3, TSPAN33, TSPAN4, TSPAN5, TSPAN9, TSPO, TSPYL5, TST, TTC12, TTC16, TTC38, TTC39B, TTC39C, TTC9, TTF2, TTLL3, TTLL4, TUBA1C, TUBB1, TUBB2A, TUBB6, TUFM, TUFT1, TXK, TYK2, TYW2, U2AF1L4, UBAP1, UBASH3A, UBB, UBE2D1, UBE2J1, UBE2L6, UBQLNL, UBXN6, UCP2, UFSP1, UNG, UPP1, UROS, USP10, USP3, UVSSA, VAMP5, VAPA, VASH1, VAV3, VCAN, VCF1, VCL, VDR, VENTX, VEPH1, VIL1, VIM, VIPR1, VLDLR, VMO1, VMP1, VNN1, VNN2, VOPP1, VPREB3, VPS16, VPS53, VPS9D1, VRK3, VSIG10, VSIG2, VWA5A, VWCE, VWDE, VWF, WARS1, WASF3, WDFY2, WDFY4, WDR11, WDR19, WDR25, WDR37, WDR41, WDR86, WDSUB1, WIPI1, WLS, WRN, WSB2, WWC2, XAF1, XCL1, XPNPEP1, XRRA1, XYLT1, YBEY, YBX3, YEATS4, YPEL3, YWHAH, YY1AP1, ZBED11, ZBED3, ZCCHC14, ZDHHC1, ZDHHC19, ZDHHC2, ZDHHC7, ZFAND2A, ZFAND5, ZFHX3, ZFP36L1, ZFP82, ZFP90, ZG16B, ZMAT2, ZMIZ1, ZMYND15, ZNF100, ZNF107, ZNF154, ZNF175, ZNF211, ZNF23, ZNF260, ZNF28, ZNF304, ZNF320, ZNF333, ZNF358, ZNF385A, ZNF385D, ZNF415, ZNF418, ZNF429, ZNF438, ZNF439, ZNF467, ZNF486, ZNF502, ZNF503, ZNF548, ZNF559, ZNF586, ZNF626, ZNF641, ZNF671, ZNF680, ZNF683, ZNF701, ZNF746, ZNF783, ZNF814, ZNF83, ZNF841, ZNF875, ZSCAN18, ZSWIM7, ZYX
